Paper: PMC11955522
Gene lists read by software from the paper's tables and supplementary files (Rummagene). Names were converted to human gene symbols, whatever the organism studied; row order is not kept.

Column: 41598_2025_95731_MOESM1_ESM.pdf-3-Unnamed_0
Genes (20): IGFBP3, CXCL12, STC1, CA2, EFNA1, FLT1, NOTCH4, TIMP3, INSR, GSN, ESM1, COL4A1, RGCC, ID1, NHERF2, PLPP1, PLVAP, PTP4A3, ADGRF5, KDR

Column: 41598_2025_95731_MOESM1_ESM.pdf-4-Unnamed_0
Genes (30): SELE, HLA-DQB1, SDCBP, CYP1B1, SOD2, NCOA7, CST3, HLA-DPB1, CLU, ADIRF, VCAM1, RGS16, HLA-DPA1, IER3, CEBPD, NFKBIA, NPC2, NR2F2, CD74, HLA-DRA, ACKR1, CCL2, CXCL2, SELP, ICAM1, NNMT, PRCP, C2CD4B, CCL14, HLA-DRB1

Column: 41598_2025_95731_MOESM1_ESM.pdf-6-Unnamed_0
Genes (38): RGS16, IGFBP3, CA2, CXCL2, ID1, CCL2, KDR, NCOA7, ESM1, PLVAP, NPC2, HLA-DPB1, CXCL12, RGCC, COL4A1, INSR, STC1, HLA-DRA, NHERF2, CLU, ACKR1, IER3, ICAM1, NFKBIA, GSN, CYP1B1, FLT1, HLA-DRB1, SOD2, SELE, CD74, NOTCH4, EFNA1, HLA-DPA1, VCAM1, PLPP1, NNMT, TIMP3

Column: 41598_2025_95731_MOESM1_ESM.pdf-7-Unnamed_0
Genes (33): ACKR1, CSRP1, CENPF, NEXN, IVNS1ABP, FAP, RGS2, DES, NUF2, LMOD1, IGSF9, GYPC, SNTG2, TRABD2B, CLSPN, GABRD, ASPM, IL1R1, NBL1, TFPI, IQGAP3, CAVIN2, MEGF6, STIL, BTG2, CYBRD1, PRKAA2, KIF2C, TPO, RBP7, CDC7, ACTG2, CACYBP

Column: 41598_2025_95731_MOESM1_ESM.pdf-8-NUP210
Genes (39): C7, GABRR2, SCN11A, GPM6A, ESM1, SLC26A6, NR3C2, GPX3, SACK1B, SYNPO2, PLSCR4, FKBP5, KLHL6, ABI3BP, FAM107A, ELOVL7, HAPLN1, COL7A1, CPNE5, CD24, TNXB, KIF15, MYLK, SOX4, GALNT15, SLC7A11, CNTN3, SPRY4, AKAP12, ABLIM3, LIFR, CCDC69, POLQ, CENPE, CENPK, PDLIM3, EVC2, PTPRG, MMRN1

Column: 41598_2025_95731_MOESM1_ESM.pdf-9-SCIN
Genes (37): FGL2, IGSF1, PKHD1L1, SYBU, TPM2, GNGT1, ANLN, DGKI, SNTB1, IL33, OPLAH, DOCK11, RP1, ENTREP1, KLHL4, F8, CA2, RECQL4, NRCAM, KCNQ3, FHL1, ZFHX4, MEOX2, SERPINE1, CLU, EZH2, SEMA3A, INHBA, KIF4A, CEBPD, MELK, ELN, PDK4, APLN, PGM5, FLNC, SAT1

Column: 41598_2025_95731_MOESM1_ESM.pdf-10-MAMDC2-AS1
Genes (38): BICDL1, ADAMTSL2, IRAK3, GRAMD1B, ADGRD1, RTKN2, KCNQ1, HPSE2, PDZRN4, FOLH1, ACTA2, KRT6A, SCD, NCAPD3, LRRC32, NNMT, TAGLN, OAS2, HELLS, TMOD1, C1R, FLT1, PARPBP, KCNE3, PDGFD, IGFBP6, FOXM1, IGF1, MDK, DCN, ROBO3, MRC1, MKI67, SERPING1, LRRK2, DEPP1, NOX4, CPXM2

Column: 41598_2025_95731_MOESM1_ESM.pdf-11-SLC46A3
Genes (39): NUSAP1, BRIP1, TPM1, WFDC1, LRFN5, EXOC3L1, PMP22, CKB, PCDH17, SPTBN5, KCTD12, BUB1B, FHOD1, CDH13, TGFB1I1, TOP2A, AOC3, BRCA2, CFL2, ACE, NUPR1, ABCA8, RYR3, FBLN5, HLF, CCNF, CBFA2T3, MYH11, NR2F2, LINGO1, FANCA, KIF22, ARSG, ARHGAP11A, MEOX1, SYNM, DOC2B, KNL1, RBPMS2

Column: 41598_2025_95731_MOESM1_ESM.pdf-12-ABCA6
Genes (25): CDK3, CLDN5, SIM2, MYL9, ANKRD29, NDC80, THOP1, PCP4, LTBP4, FBXO17, KCNJ2, HIF3A, PTGIS, PPP1R14A, C1QTNF1, CFD, TBX1, CNN1, ISM1, MX2, CCDC68, INSR, MOV10L1, SLCO4A1, BIRC5

Column: 41598_2025_95731_MOESM1_ESM.pdf-13-Gene
Genes (41): ELN, RGS2, DCN, AKAP12, CPXM2, GALNT15, SLC7A11, MYLK, LMOD1, C7, PLSCR4, CACYBP, NRCAM, DGKI, FHL1, ANLN, DOCK11, INHBA, IGF1, ACTA2, KLHL4, SYNPO2, TAGLN, IL1R1, CSRP1, TMOD1, PDLIM3, EVC2, CYBRD1, DES, RBP7, PDGFD, FKBP5, ACTG2, SCD, PTPRG, FLNC, SEMA3A, FAP, LRRC32, ZFHX4

Column: 41598_2025_95731_MOESM1_ESM.pdf-14-CFL2
Genes (13): PTGIS, MEOX1, MYH11, ISM1, PCP4, SYNM, CNN1, FBXO17, TPM1, PPP1R14A, RBPMS2, TGFB1I1, TBX1

Column: 41598_2025_95731_MOESM1_ESM.pdf-15-Gene
Genes (10): SCD, ANLN, PDGFD, EVC2, RBP7, RGS2, ELN, SLC7A11, KLHL4, TBX1

Column: 41598_2025_95731_MOESM1_ESM.pdf-16-Unnamed_0
Genes (6): ELN, EVC2, TBX1, SLC7A11, RBP7, SCD
